Paper: PMC8607722 (part 18 of 20)
Source: Rummagene, which extracts columns of genes from supplementary tables. Genes are given as human symbols even where the study used another organism, and not in the table's order.

Column: 40246_2021_368_MOESM3_ESM.xlsx-DE-VISP-Unnamed_13
Caption: We have used single-cell RNAseq data from **3**  Additional file 3. Supplementary Tables - 4, 10, 13, 14, 17, 18, 19
Genes (616): AASS, ABI3BP, ABRACL, ABTB3, ACTR2, ACVR1C, ADAM23, ADAM33, ADAMTS6, ADARB2, ADCY1, ADCY2, ADCYAP1R1, ADGRB2, ADRA1A, AFAP1, AFF1, AIFM3, AKAP13, AKAP5, ALCAM, ALDOC, AMPD2, ANKRD12, ANKRD33B, ANO4, ANXA5, AP1S2, APLP2, APOD, ARAP2, ARHGAP26, ARHGAP32, ARHGEF7, ARL4C, ARL6IP1, ARNT2, ARPC5L, ARPP19, ARPP21, ART3, ASAP1, ASIC1, ASIC4, ATP1A3, ATP1B1, ATP1B2, ATP2B2, ATP6V0C, ATP6V0E2, ATRNL1, ATXN7, B2M, B4GALT6, B4GAT1, BAIAP2, BCL11A, BCL6, BEX5, BHLHE40, BRINP3, C11orf87, C1orf115, C8orf34, CA11, CAB39L, CABP1, CACNA2D1, CACNB4, CADM2, CADPS2, CALB2, CALY, CAMK1, CAMK1D, CAMK2A, CAMK2G, CAMKK1, CAMKK2, CANX, CAP2, CBLN1, CCDC146, CCK, CCNG2, CD200, CD24, CD63, CDH9, CDK14, CDK2AP1, CELF2, CEMIP, CEP152, CHGA, CHN1, CHRNA2, CHST15, CLMN, CLU, CMYA5, CNR1, CNTN1, CNTNAP2, CNTNAP4, COCH, COL21A1, COL24A1, COL6A1, CORO2B, COX7A1, CPE, CPNE2, CPNE4, CPNE5, CPNE6, CPNE8, CRACDL, CRH, CTNNA2, CTNNAL1, CTTN, CTTNBP2, CUX1, CUX2, CXCL14, CYSTM1, DCAF6, DCLK1, DDAH1, DGKD, DGKZ, DIPK2A, DIRAS2, DKK3, DLG1, DLGAP1, DLGAP2, DLX1, DLX5, DNAH7, DNER, DOCK10, DOP1B, DPP10, DPY19L1, DRP2, DST, DTNA, DUSP6, DYNC2H1, ECE2, EFHD2, EFNA5, EGFR, EGR1, EGR3, EHD3, ELAVL4, ELL2, ELMO1, ELN, ENTPD3, EPB41, EPB41L1, EPB41L2, EPHB6, EPHX4, EPS8, ERBB4, ERC2, ETS2, ETV1, ETV5, EXTL2, FAM171A1, FAM81A, FASTKD1, FBXO32, FBXW7, FGFR1OP2, FHL2, FMN1, FMNL2, FNBP1L, FOXP1, FOXP2, FSTL1, FSTL5, FTL, FXYD6, FYRD1, FZD3, GAB1, GABARAPL1, GABBR2, GABRA1, GABRB1, GABRB2, GABRD, GAD1, GAD2, GALNT13, GALNTL6, GAP43, GAS7, GASK1B, GCC2, GCNT2, GLCCI1, GLRA2, GLS, GNAL, GNAS, GOLGA7B, GPCPD1, GPM6B, GRAMD2B, GRIA1, GRIA3, GRIK1, GRIK2, GRIN2A, GRIN2B, GRIN3A, GRIP2, GRM3, GSN, HACE1, HAP1, HDAC9, HHATL, HIVEP2, HLA-A, HOMER1, HOPX, HRH2, HRH3, HS3ST4, HSP90AB1, HSPA8, HSPH1, HTR2A, HTRA1, ICA1, IFT57, IGF1, IGFBP5, IGSF9B, ILDR2, IMPA1, IPCEF1, ITGA11, ITM2A, ITM2B, ITPK1, ITPR1, KBTBD11, KCNA1, KCNA2, KCNA3, KCNH3, KCNH8, KCNQ5, KCNS1, KCNT2, KCNV1, KCTD1, KHDRBS2, KHDRBS3, KIAA0513, KIDINS220, KIF1A, KIT, KLF9, KLHL2, KLHL3, KMO, L3MBTL4, LAMA4, LDB2, LGALS3BP, LGI4, LIN7A, LINGO1, LMO3, LMO4, LMO7, LPIN2, LRRC39, LRRIQ1, LRRK2, LSAMP, LUZP1, LY6H, MACF1, MAL2, MAP2K1, MAP3K5, MAPK10, MARCKS, MAST3, MBNL2, MBP, MEF2A, MEF2C, MEIS2, MET, MFAP3L, MICAL2, MIS18BP1, MLIP, MMP16, MOSMO, MRTFB, MT3, MTSS1, MTURN, MYH10, NAP1L3, NAPEPLD, NCDN, NCR3LG1, NDFIP2, NECAB1, NECAB2, NEFL, NEFM, NEGR1, NETO1, NEUROD6, NFAT5, NFIB, NGEF, NIN, NIPAL2, NLGN1, NLK, NNAT, NPAS3, NPR3, NPTX1, NPTXR, NR2E1, NR2F2, NR4A1, NRGN, NRIP3, NRN1, NRXN1, NRXN2, NRXN3, NSG1, NSG2, NTNG1, NUAK1, OBSL1, OPTN, OSBPL6, PAK1, PAK5, PAPSS1, PAPSS2, PCBD1, PCDH8, PCDH9, PCNT, PCP4L1, PCSK1, PCSK1N, PDE1A, PDE7B, PDIA2, PDK3, PDP1, PFKFB3, PFKP, PFN2, PGRMC1, PHACTR1, PHACTR2, PHLDB2, PHYHIP, PIK3R1, PIP4K2A, PKP2, PLAGL1, PLCE1, PLD3, PLD5, PLEKHH2, PLOD2, PLPP4, PLPPR5, PLS3, PNOC, PODXL2, POU6F2, PPP2R2B, PPP2R2C, PPP3CA, PRDM2, PRICKLE1, PRKCB, PRNP, PROX1, PSD3, PSME4, PTCHD4, PTHLH, PTK2, PTK2B, PTN, PTPDC1, PTPRD, PTPRE, PTPRK, PTPRR, PTPRT, R3HDM1, R3HDM2, RAB15, RAB3C, RALB, RALYL, RANBP9, RAP2A, RAPGEF5, RASA2, RASGRP1, RASL10A, RBFOX1, RBFOX3, RBM26, RCN2, REEP1, REEP3, RELN, REV3L, RGS12, RGS16, RGS4, RHBDD2, RHBDL3, RIMS3, RIPOR2, RND3, RNF144A, RNF213, ROBO1, ROBO2, RORB, RPS27, RSPO2, RTN1, RTN3, RXFP1, RYR2, SARAF, SASH1, SATB1, SATB2, SCAI, SCG2, SCG5, SCN1B, SDR16C5, SEC14L5, SEC62, SELENOM, SEMA3A, SEMA3C, SEMA3E, SEMA7A, SERINC1, SEZ6, SEZ6L, SEZ6L2, SFSWAP, SFXN5, SH3GL2, SHISA8, SHISA9, SKIL, SLC10A4, SLC17A6, SLC17A7, SLC22A17, SLC24A2, SLC24A3, SLC25A27, SLC25A37, SLC30A3, SLC32A1, SLC36A1, SLC38A11, SLC38A6, SLC4A3, SLC5A3, SLC60A1, SLC6A1, SLC8A1, SLITRK4, SMAP2, SMIM17, SMIM43, SNAP25, SNCA, SNCB, SOHLH1, SORBS1, SORBS2, SORL1, SOX5, SPARCL1, SPATS2L, SPINT2, SPOCK2, SPOCK3, SPRED1, SPTSSB, SRPK1, SRRM4, SSX2IP, ST3GAL6, ST6GAL2, ST8SIA1, ST8SIA3, ST8SIA4, STAMBPL1, STARD9, STMN1, STMN2, STRBP, STX1A, STXBP5L, SV2A, SV2B, SYCP2, SYNJ2, SYNPR, SYT10, SYT11, SYT17, SYT7, SYTL2, TAC3, TACC1, TAFA2, TBR1, TCF4, TCF7L2, TENM2, TESC, TESPA1, THEMIS, THSD7A, TIMP2, TJP1, TLE4, TM2D3, TMEM200C, TMEM50B, TMSB10, TOLLIP, TOX, TPD52, TPI1, TPPP, TRB, TRHDE, TRIB2, TRPC3, TRPM3, TRPS1, TSHZ2, TSHZ3, TSPAN7, TSPYL2, TTC9B, TTL, TTLL7, TTYH1, TUBB2B, TXNDC16, TYRO3, UBE2E2, UBE2W, UGP2, UNC13A, UNC13B, UNC5C, USP11, UTRN, VAV3, VIP, VIPR1, VPS13A, VSNL1, VSTM2A, VSTM2L, VWC2L, WASF1, ZBBX, ZBTB16, ZBTB20, ZCCHC12, ZDHHC23, ZEB2, ZNF292, ZNF365, ZNF385B, ZNF385D, ZNF536, ZNF608, ZYX

Column: 40246_2021_368_MOESM3_ESM.xlsx-DE-VISP-Unnamed_14
Caption: We have used single-cell RNAseq data from **3**  Additional file 3. Supplementary Tables - 4, 10, 13, 14, 17, 18, 19
Genes (750): ABI1, ABI2, ACTR2, ACVR1C, ADAMTSL3, ADARB2, ADCY2, ADCYAP1R1, ADD3, ADGRB2, ADRA1A, AFF1, AKAP13, AKAP7, AKT3, ALK, ANKRD30B, ANKRD33B, ANKRD34C, ANKRD55, ANKS1B, ANO1, ANOS1, ANXA11, ANXA5, AP1S2, APLP2, APOL2, APP, ARAP2, ARGLU1, ARHGAP26, ARHGAP32, ARHGEF3, ARID5B, ARL4A, ARL4C, ARL6IP1, ARMH4, ARNT2, ARPP19, ARPP21, ARX, ASAP1, ATP11C, ATP13A3, ATP1A3, ATP1B2, ATP2B1, ATP2B2, ATP6V0C, ATP8A2, B2M, B3GALT2, B4GALT6, BAALC, BASP1, BCL11A, BCL11B, BHLHE22, BHLHE40, BLTP1, BRINP1, BRINP3, BRK1, BTBD3, BTBD8, C11orf87, C1orf115, C2orf80, C8orf34, CA11, CA2, CABP1, CACNA1A, CACNA1B, CACNA1I, CACNA2D1, CACNA2D3, CADPS2, CALD1, CAMK1, CAMK2A, CAMK2G, CAMK2N1, CAMK4, CAMKK1, CAMKK2, CAMKV, CARMIL1, CBLN2, CBLN4, CCNG2, CCNH, CCNI, CD74, CDC14B, CDC40, CDC5L, CDCA7, CDH10, CDH12, CDH13, CDH18, CDH2, CDH7, CDK19, CDK2AP1, CDK6, CDS2, CELF2, CELF4, CEMIP, CEP152, CHD3, CHGA, CHL1, CHN1, CHN2, CHRDL1, CHRNA4, CHST11, CIT, CMC2, CMYA5, CNKSR2, CNOT7, CNR1, CNTN2, CNTN3, CNTNAP2, CNTNAP4, COL12A1, COL18A1, COL19A1, COL24A1, COL25A1, COL4A1, COL4A2, COL6A1, COL9A1, CORO2B, CORT, COX7A1, CPE, CPLX2, CPLX3, CPNE4, CPNE5, CPNE6, CPNE7, CPNE9, CRACD, CRACDL, CREG2, CRH, CRTAC1, CRYM, CSAD, CSGALNACT1, CSMD1, CTXND1, CUX1, CUX2, CXCL14, CXXC5, DAB1, DCLK1, DDAH1, DDR2, DGKD, DIPK2A, DIRAS2, DLC1, DLG1, DLGAP1, DLGAP2, DLX1, DNAH7, DNER, DOCK10, DOCK4, DOCK9, DPP10, DPP4, DPP6, DRC11, DRP2, DTNA, DUSP4, DYNC1I1, ECE2, EDIL3, EFR3B, EGFR, EGR1, EGR3, ELL2, ELMO1, ENC1, ENO2, ENTPD3, EPB41, EPB41L2, EPHA4, ERBB4, ERC2, ETS2, ETV1, ETV5, EXOC6, EXOSC10, EXTL2, EYA4, FAM110B, FAM13A, FAM171A1, FAT1, FAT3, FBXO32, FBXW7, FGF13, FGF14, FGFR1OP2, FHL2, FKBP1B, FLRT3, FNBP1L, FNDC5, FOCAD, FOXP1, FOXP2, FREM1, FRY, FSTL1, FSTL5, FXYD6, FZD3, GAB1, GABBR2, GABRA2, GABRA5, GABRB1, GABRB2, GAD1, GAD2, GALNT18, GAP43, GASK1B, GLRB, GLS, GNAL, GNAQ, GNG4, GOLGA7B, GOLGA8B, GOLIM4, GPM6B, GPR155, GPR26, GRAMD2B, GRIA1, GRIA2, GRIA4, GRIK1, GRIK2, GRIN2A, GRIN2B, GRIN3A, GRIP1, GRIP2, GRK3, GRM7, GSN, HAPLN1, HDAC4, HDAC9, HDDC2, HECW1, HES4, HIVEP2, HLA-A, HMGN1, HMGN2, HOMER1, HOMER2, HOPX, HPCAL1, HS3ST4, HS3ST5, HSD17B11, HSP90AA1, HSPH1, HTR1F, HTR2A, HUNK, ICA1L, ID2, IFI6, IFT57, IGF1, IGSF11, IGSF21, IGSF9B, IL1RAPL1, IL6ST, ILDR2, INPP4B, IPCEF1, IQCK, ITGA11, ITM2A, ITPR1, ITPR2, JAM2, JAM3, KALRN, KATNAL1, KAZN, KBTBD11, KCNA1, KCNAB1, KCNAB2, KCNC2, KCNH3, KCNH8, KCNIP1, KCNIP2, KCNIP4, KCNK1, KCNMA1, KCNN2, KCNQ5, KCNS1, KCNV1, KCTD1, KCTD16, KHDRBS2, KHDRBS3, KIAA0930, KIAA1217, KIAA1549L, KIDINS220, KIRREL1, KIT, KITLG, KLF12, KLF6, KLF9, KLHL2, LAMA4, LAMP5, LCP2, LDB2, LDLRAD4, LHFPL6, LIFR, LIMCH1, LMO3, LMO4, LPCAT4, LPIN2, LRFN5, LRP1B, LRRC28, LRRK2, LRRTM4, LSAMP, LUC7L3, LUZP1, LUZP2, LY6H, LYSMD4, LZTFL1, LZTS3, MAF, MAGI1, MAL2, MAN1A1, MAN2A1, MAP1B, MAP3K5, MAP6, MAPK10, MARCKS, MAST3, MAST4, MBNL2, MCTP1, MEF2A, MEIS2, MGAT4A, MGAT4C, MICAL2, MIS18BP1, MLIP, MLLT11, MMP16, MPPED1, MPPED2, MRAP2, MRTFB, MSI2, MTMR6, MTSS1, MTURN, MTUS2, MYO16, MYO5A, N4BP2L1, NAALAD2, NAB1, NBEA, NCALD, NCEH1, NDFIP2, NDNF, NDRG3, NDST3, NECAB2, NEFL, NEFM, NEGR1, NELL1, NELL2, NETO1, NEUROD6, NFAT5, NFIB, NGEF, NIN, NIPAL2, NLK, NNAT, NPTX1, NPTX2, NPTXR, NR3C1, NREP, NRGN, NRIP3, NRN1, NRSN1, NRXN2, NSG2, NTM, NTNG1, NTRK2, NUAK1, NXPH1, NXPH2, NYAP2, OBSCN, OBSL1, OCIAD2, OLFM1, OLFM3, OMG, OPCML, OPN5, OXR1, PAK1, PAPSS2, PARM1, PARP8, PCDH11X, PCDH7, PCDH9, PCP4, PCP4L1, PCSK1, PDE1A, PDE1C, PDE2A, PDE4B, PDE8B, PDGFD, PDGFRA, PDGFRB, PDP1, PDS5B, PDSS1, PDZD2, PEAK1, PFKFB3, PFKP, PFN2, PGAP1, PGRMC1, PHACTR1, PHF14, PHLDB2, PHYHIP, PHYHIPL, PIK3R1, PIP4K2C, PIP5K1B, PKP2, PLCL1, PLEKHH2, PLEKHO1, PLK2, PLOD2, PLPPR4, PLPPR5, PLXDC2, PLXNA4, PMEPA1, PNOC, POPDC3, POU6F2, PPFIA2, PPFIA4, PPP1R21, PPP2R2B, PPP2R2C, PPP3CA, PRDM8, PRELID2, PREX2, PRICKLE1, PRNP, PROX1, PRSS3, PSD3, PTCHD4, PTK2, PTK2B, PTPN14, PTPRA, PTPRD, PTPRF, PTPRK, PTPRM, PTPRT, PTPRZ1, PUS7L, PXDN, PXK, QKI, R3HDM1, R3HDM2, RAB15, RAB3B, RAB3C, RAB3IP, RAB40B, RAC1, RALB, RALYL, RAP2A, RAPGEF5, RAPGEF6, RASL10A, RBFOX1, RBMS3, RCN2, RELN, RGMB, RGS12, RGS4, RGS7BP, RHBDL3, RIMBP2, RIMS2, RIPOR2, RNF144A, RNF19A, RNF213, ROBO1, ROBO2, RORB, RPH3A, RPS6KA2, RSPO2, RUNX1T1, RXFP1, RYR2, RYR3, SARAF, SASH1, SATB1, SATB2, SCG2, SCN1A, SCN1B, SCN2B, SCRG1, SDR16C5, SEC14L5, SEMA3A, SEMA3E, SEMA6A, SERINC1, SERTAD4, SERTM1, SFRP1, SGCZ, SGK1, SH3GL2, SH3GL3, SHISA9, SHROOM2, SHTN1, SIDT1, SIPA1L1, SIRPA, SKIL, SLC10A4, SLC16A7, SLC17A6, SLC17A7, SLC1A1, SLC20A1, SLC22A17, SLC24A2, SLC25A27, SLC30A3, SLC32A1, SLC35F1, SLC36A1, SLC38A11, SLC44A5, SLC4A3, SLC60A1, SLC6A1, SLF1, SLITRK5, SMIM43, SNAP25, SNCA, SNTG1, SOHLH1, SORBS1, SORBS2, SORCS1, SORL1, SOX13, SOX2, SPARCL1, SPEF2, SPHKAP, SPINT2, SPOCK1, SPOCK2, SPOCK3, SPTBN1, SPTSSB, SRM, SSX2IP, ST3GAL6, ST8SIA1, STARD13, STARD4, STARD9, STMN2, STMN4, STRBP, STRN, STX1A, STXBP5, STXBP5L, SUGP2, SV2A, SV2B, SV2C, SVIP, SYCP2, SYN2, SYNJ2, SYNPO2, SYT1, SYT13, SYT2, SYT5, SYT7, SYTL2, TACC1, TACR1, TAFA1, TAFA2, TANC2, TBR1, TCF4, TCIM, TENM2, TESC, TESPA1, THEMIS, TLE2, TLE4, TLN2, TM7SF2, TMEFF2, TMEM132B, TMEM132D, TMEM14A, TMEM50B, TMEM74B, TMSB4X, TMTC4, TNIK, TOX2, TOX3, TPD52, TPD52L1, TRHDE, TRIM2, TRIM9, TRPC3, TRPM3, TSHZ1, TSHZ3, TSPOAP1, TSPYL2, TTC9B, TTYH1, TUBA1B, TUBB4B, TUT4, TXLNB, TXNDC16, TYRO3, UBASH3B, UBE2QL1, UGP2, UNC13B, UNC13C, UNC5D, USP11, VIPR1, VPS13A, VPS13C, VPS36, VRK1, WASF1, WWP1, YWHAH, ZBBX, ZBTB18, ZC2HC1A, ZDHHC22, ZDHHC23, ZEB2, ZFPM2, ZFYVE21, ZNF365, ZNF385B, ZNF385D, ZNF536

Column: 40246_2021_368_MOESM3_ESM.xlsx-DE-VISP-Unnamed_15
Caption: We have used single-cell RNAseq data from **3**  Additional file 3. Supplementary Tables - 4, 10, 13, 14, 17, 18, 19
Genes (1617): AACS, AAK1, ABCA6, ABCA7, ABCB9, ABHD14A, ABHD2, ABI2, ABLIM1, ABLIM2, ABRACL, ACADM, ACOT7, ACSL4, ACTL6B, ACTN1, ACTR2, ACVR1B, ACVR1C, ACYP2, ADAM11, ADAM23, ADARB1, ADCY2, ADGRG1, ADGRL2, ADK, AGBL4, AGTPBP1, AHI1, AHSA1, AIFM3, AK5, AK6, AKAP11, AKAP5, ALCAM, ALDOA, ALS2, AMD1, ANAPC13, ANK2, ANK3, ANKH, ANKMY2, ANKRD24, ANKRD26, ANKRD29, ANKRD33B, ANKRD36B, ANKRD46, ANKS6, ANXA11, AP1G2, AP1S2, AP2M1, AP3B2, AP5M1, APCDD1, APLP1, APOD, ARAP2, ARF3, ARF4, ARF5, ARFGEF2, ARHGAP26, ARHGEF12, ARHGEF3, ARHGEF9, ARID5B, ARK2C, ARL1, ARL4C, ARL6, ARL6IP1, ARL6IP5, ARLN, ARPC1A, ARPC2, ARPC5L, ARPP19, ARPP21, ASIC1, ASPNAT, ATF6B, ATG5, ATL1, ATMIN, ATP10B, ATP13A2, ATP13A4, ATP1A3, ATP1B1, ATP1B3, ATP2A2, ATP2B1, ATP2B2, ATP5F1A, ATP5F1B, ATP5F1C, ATP5F1E, ATP5MC1, ATP5MC3, ATP5ME, ATP5MF, ATP5MG, ATP5MJ, ATP5MK, ATP5PB, ATP5PD, ATP5PF, ATP5PO, ATP6AP2, ATP6V0B, ATP6V0C, ATP6V0D1, ATP6V1A, ATP6V1B2, ATP6V1C1, ATP6V1D, ATP6V1E1, ATP6V1F, ATP6V1G1, ATP6V1G2, ATP6V1H, ATP8A2, ATRX, ATXN1, ATXN10, ATXN7, ATXN7L3B, AUTS2, AVL9, AZIN1, B2M, B3GALNT1, B4GALNT1, B4GALT5, B4GALT6, BAG1, BAG4, BAG5, BAIAP2, BANF1, BASP1, BBLN, BCAN, BCAP31, BCAS1, BCAS2, BCL11A, BCLAF1, BDP1, BEND6, BEX1, BEX2, BEX3, BEX4, BEX5, BICD1, BID, BIN1, BMERB1, BMPR2, BNIP3, BOLA3, BRAF, BRINP2, BRK1, BRWD1, BSG, BSN, BTBD10, BTBD8, BTF3, BZW1, C11orf58, C11orf87, C12orf57, C15orf61, C1QL1, C1QTNF4, C1orf115, C1orf216, C2CD5, C9orf72, CA11, CAB39, CABIN1, CABP1, CACNA1B, CACNA1I, CACNA2D3, CACNB2, CACNB3, CACNG3, CACNG8, CACYBP, CADPS2, CALCRL, CALM1, CALM2, CALM3, CALN1, CALY, CAMK1, CAMK1D, CAMK2A, CAMK2B, CAMK2G, CAMK2N1, CAMK4, CAMKK1, CAMKK2, CAMKV, CAMLG, CAP2, CAPNS1, CARMIL1, CASC3, CAST, CBLN2, CCDC136, CCDC181, CCDC28A, CCDC47, CCDC50, CCDC57, CCDC82, CCDC85B, CCDC92, CCK, CCNH, CCNI, CCPG1, CCSAP, CCSER1, CCT7, CD200, CD47, CD99L2, CDC40, CDC42, CDC42EP3, CDH18, CDH8, CDH9, CDK14, CDK17, CDK5, CDK5R1, CDKL2, CDKN2D, CDS1, CDS2, CDYL2, CELF1, CELF2, CELF4, CEMIP, CEND1, CEP15, CES4A, CFAP221, CFAP69, CFL1, CHCHD7, CHD2, CHD5, CHGA, CHGB, CHL1, CHML, CHN1, CHN2, CHRD, CHRM3, CISD1, CISD2, CKAP5, CKB, CKMT1A, CKMT1B, CLCN4, CLIP1, CLNS1A, CLTB, CLTC, CLVS2, CMPK1, CMTM4, CNIH1, CNKSR2, CNNM1, CNOT7, CNTN2, CNTN4, CNTN5, CNTNAP1, CNTNAP2, CNTNAP4, COA3, COL11A1, COL16A1, COL20A1, COL9A1, COL9A2, COL9A3, COMMD7, COPRS, COPS2, COPS4, COPS8, COPS9, CORO2B, CORO6, COX4I1, COX5A, COX5B, COX6A1, COX6B1, COX6C, COX7A1, COX7A2L, COX7C, COX8A, COXFA4, CPEB1, CPLX1, CPLX2, CPNE4, CPNE8, CPNE9, CRACDL, CRBN, CREB5, CREBRF, CREG2, CRKL, CRYM, CS, CSDE1, CSPG4, CSPG5, CSPP1, CST3, CSTB, CTNNAL1, CTSB, CUX1, CUX2, CWC25, CX3CL1, CYB561, CYCS, CYFIP1, CYP4X1, CYRIA, CYTH3, DAAM1, DAPK1, DCAF6, DCLK1, DCTD, DCTN1, DDR1, DDX24, DEMA1, DGKI, DGKZ, DHCR24, DIRAS2, DIXDC1, DKK3, DLD, DLG1, DLGAP1, DLGAP2, DMAC1, DMTN, DNAAF11, DNAH7, DNAJA1, DNAJB14, DNAJB6, DNAJC2, DNAJC5, DNAJC6, DNER, DNM1, DNM1L, DPP4, DPY19L1, DPY30, DPYSL2, DRC11, DRG1, DRP2, DSCAM, DSEL, DSTN, DTNB, DUSP3, DYNC1H1, DYNC1I1, DYNC1I2, DYNLL1, DYNLRB1, DYNLT3, DZIP3, EBNA1BP2, ECPAS, EDF1, EFHD2, EFNA5, EFR3A, EFTUD2, EGR1, EGR3, EID1, EIF1AX, EIF1B, EIF2AK1, EIF3A, EIF4A2, EIF4E, EIF4E3, EIF4H, ELAPOR1, ELAVL2, ELL2, ELMOD1, ELOC, EMB, EMC3, EMC4, EML6, ENC1, ENO2, ENOPH1, ENPP5, ENTPD3, ENY2, EPB41, EPB41L1, EPB41L2, EPB41L3, EPB41L4B, EPDR1, EPHA4, EPHA5, EPHA7, EPHB6, EPHX4, EPN2, EPRS1, EPS15, ERC1, ERC2, ERGIC2, ERICH3, ERLEC1, ESRRG, ETS2, EXTL2, FAAH, FABP3, FAM135B, FAM168B, FAM169A, FAM171A1, FAM174A, FAM199X, FAM217B, FAM3C, FAM81A, FAR2, FAT3, FBXL16, FBXL5, FBXO11, FBXO3, FBXO32, FBXO34, FBXO44, FBXW7, FDFT1, FDX2, FEM1B, FERMT1, FEZ1, FGF13, FGF9, FGFR1, FHL2, FIS1, FKBP1B, FKBP2, FKBP3, FLOT1, FMN1, FNDC5, FNIP2, FOXP1, FOXP2, FOXRED1, FRAS1, FRMD4A, FRMPD4, FSD1, FSIP1, FSTL5, FTH1, FUT9, FXYD7, FYRD1, FZD3, G3BP2, GABARAPL1, GABARAPL2, GABBR2, GABRA1, GABRA2, GABRA4, GABRA5, GABRB2, GABRB3, GABRD, GABRG2, GABRG3, GALNT17, GALNT9, GAP43, GAPDH, GAS2, GAS6, GAS7, GASK1B, GCA, GCC2, GDA, GDI1, GDI2, GET1, GFOD1, GFRA2, GGCT, GHITM, GIT2, GLIPR1, GLO1, GLRX, GLRX2, GLS, GLS2, GLYR1, GNAQ, GNAS, GNB1, GNB5, GNG3, GNL3, GNPTG, GOLGA4, GOLGA7B, GON4L, GOT1, GOT2, GPATCH8, GPD1L, GPLD1, GPR22, GPR37L1, GPRASP1, GPX1, GRIN1, GRIN2A, GRIN2B, GRK3, GRM3, GSDMB, GSE1, GSK3B, GSPT1, GSTO1, GTF2A1, GTF3A, GUCY1A1, GUCY1B1, GUK1, H2AZ1, H4C3, HABP4, HACE1, HAGH, HARS1, HCN1, HDAC2, HECW1, HERC1, HERC3, HERPUD1, HIGD1A, HINT1, HIP1R, HIVEP1, HIVEP2, HIVEP3, HK1, HLF, HMGN3, HOMER1, HOOK1, HOOK2, HOPX, HPCAL4, HPRT1, HRH2, HS3ST1, HS3ST4, HSF2, HSP90AA1, HSP90AB1, HSP90B1, HSPA4L, HSPA8, HSPH1, HTATSF1, HTR1F, HTR2A, HTRA1, IDH3A, IDH3G, IDS, IFT22, IFT57, IGIP, IGSF8, INA, INPP4A, INPP5F, INSR, IPCEF1, IPO5, ISCA1, ISCU, ITGA11, ITGB1BP1, ITPR1, ITSN1, JAG2, JAK1, JAKMIP1, JAKMIP2, JCAD, JMY, JPT1, KALRN, KANK1, KAT2B, KBTBD11, KCNA1, KCNA6, KCNAB2, KCNB1, KCNC1, KCNC2, KCNH1, KCNH3, KCNIP2, KCNJ3, KCNJ9, KCNK1, KCNMA1, KCNMB4, KCNQ3, KCNQ5, KCNS1, KCNT1, KCNV1, KCTD1, KDM4C, KGD4, KHDRBS2, KIAA0319, KIAA0513, KIAA0930, KIAA1549L, KIAA1671, KIF1A, KIF3B, KIF3C, KIF5C, KIFAP3, KIFBP, KLC1, KLF13, KLF9, KLHDC3, KLHL2, KLHL3, KNDC1, KPNA6, KRAS, KRT222, KSR2, L1CAM, LAMTOR5, LANCL1, LARP6, LCMT1, LDB2, LDHA, LDHB, LEMD3, LEO1, LGALS8, LGI3, LGI4, LGMN, LHFPL3, LHFPL4, LIMCH1, LIN7A, LINGO2, LMBR1, LMF1, LMO3, LMO4, LMO7, LNPK, LOC728392, LONRF2, LPCAT4, LPIN2, LRFN5, LRP1, LRP4, LRRC28, LRRC4C, LRRC8B, LRRN1, LSM10, LSM4, LUZP1, LUZP2, LY6E, LYNX1, LYPLA1, LYRM2, LZTFL1, MACIR, MADD, MAGEE1, MAGI2, MAL2, MAN1A2, MAN2A1, MANBAL, MAP1A, MAP1B, MAP1LC3A, MAP1LC3B, MAP2K1, MAP3K13, MAP3K9, MAP4K3, MAP6, MAP7, MAP7D2, MAPK1, MAPK10, MAPK6, MAPRE2, MAST3, MAT2B, MBNL2, MDH1, MEF2A, MEF2C, MEGF11, MFAP3, MGAT4C, MGST3, MICAL2, MICOS10, MIS18BP1, MKNK1, MKRN1, MLIP, MLLT11, MLXIPL, MMD, MOAP1, MOCS2, MORF4L1, MORF4L2, MOSMO, MPHOSPH8, MPP1, MPPED1, MRAP2, MRFAP1, MRFAP1L1, MRPL33, MRPL34, MRPL41, MRPL55, MRPL9, MRPS21, MRPS35, MRTFB, MSH2, MT-CO1, MT-CO3, MT-ND1, MT-ND2, MT-ND4, MT-ND4L, MTCH1, MTCL3, MTSS1, MTURN, MTUS2, MYCBP2, MYH10, MYH9, MYL12B, MYO5A, MYRIP, MYT1, MZT1, NAA20, NAGPA, NALF1, NAP1L1, NAP1L2, NAP1L3, NAPA, NAPB, NAPG, NARS1, NAV1, NBEA, NCALD, NCDN, NCEH1, NCKIPSD, NCOA7, NCOR1, NCR3LG1, NDFIP1, NDFIP2, NDN, NDRG4, NDST3, NDUFA1, NDUFA12, NDUFA5, NDUFA8, NDUFAB1, NDUFAF4, NDUFB1, NDUFB2, NDUFB3, NDUFB4, NDUFB6, NDUFB8, NDUFB9, NDUFC1, NDUFS1, NDUFS2, NDUFS5, NDUFS6, NDUFS7, NDUFV3, NECAB1, NEDD4L, NEFH, NEFL, NEFM, NEGR1, NELL2, NETO1, NEU4, NEUROD6, NFYC, NGEF, NGRN, NHP2, NIPA1, NIPAL2, NIPSNAP3B, NLGN3, NMNAT2, NMRK1, NMT2, NNAT, NOAZFP, NOVA1, NPAS2, NPTN, NPTX1, NPTX2, NR2F1, NR3C1, NREP, NRGN, NRIP3, NRSN1, NRXN3, NSF, NSFL1C, NSG1, NTM, NUAK1, NUDC, NUDCD3, NUDT15, NUDT21, NUFIP2, NYAP2, OAZ1, OCIAD1, OCIAD2, ODF2L, OLFM1, OLFM3, OLIG1, OLIG2, OPTN, OSBP2, OSBPL1A, OSBPL3, OSBPL6, OXCT1, OXR1, P4HTM, PACSIN1, PAIP2, PAK1, PAK5, PALM2AKAP2, PAM, PARK7, PARM1, PARP1, PARP2, PASK, PBX1, PCDH15, PCDH7, PCLO, PCMT1, PCNT, PCP4, PCSK1, PCSK2, PDCD10, PDCD2, PDCD6, PDE10A, PDE1A, PDE2A, PDE4B, PDGFRA, PDHX, PDIA2, PDK3, PDP1, PDPK1, PDS5B, PDXK, PDXP, PDZD2, PEBP1, PEF1, PEG3, PET100, PEX5L, PFDN1, PFDN2, PFDN4, PFKFB2, PFKP, PFN2, PGBD5, PGK1, PGM2L1, PGP, PHACTR1, PHACTR2, PHLDA1, PHLDB2, PHTF1, PHYHIP, PI4KA, PIK3C3, PIK3R1, PIN1, PIP4P2, PIP5K1C, PJA2, PKD1, PKIG, PKM, PKNOX2, PLAGL1, PLCB1, PLCL1, PLCL2, PLEC, PLEKHA1, PLEKHA5, PLEKHB2, PLEKHH2, PLK2, PLLP, PLPP3, PLPPR1, PLXNA4, PNMA2, PNMA3, PNMA8A, POLB, POLR1D, POLR2K, PPARGC1A, PPFIA4, PPHLN1, PPIA, PPIG, PPIL4, PPL, PPM1E, PPM1H, PPM1L, PPME1, PPP1CB, PPP1R12B, PPP1R13B, PPP1R1A, PPP1R7, PPP2CA, PPP2CB, PPP2R2B, PPP2R2C, PPP3CA, PRDM2, PRDM8, PRDX2, PREPL, PRICKLE1, PRKACB, PRKAG2, PRKAR1A, PRKAR1B, PRKAR2B, PRKCB, PRKCE, PRMT8, PRNP, PRR14L, PRRT2, PSMA2, PSMA7, PSMB2, PSMB7, PSMC2, PSMC4, PSMC5, PSMC6, PSMD12, PSMD14, PSMD7, PSME4, PSMG1, PTEN, PTK2B, PTN, PTP4A2, PTPN3, PTPN5, PTPRB, PTPRN, PTPRR, PTPRT, PTPRZ1, PUM3, PXDN, QKI, R3HDM1, R3HDM2, RAB11A, RAB11FIP2, RAB11FIP4, RAB15, RAB18, RAB1A, RAB24, RAB31, RAB3A, RAB3C, RAB3IP, RAB6A, RAB6B, RABEP1, RAC1, RAD21, RAN, RANBP9, RAP1GAP2, RAP1GDS1, RAPGEF5, RASD2, RASGRF1, RASGRP1, RASL10A, RBFOX1, RBFOX2, RBFOX3, RBL2, RBM27, RBM48, RBX1, RCAN2, REEP1, REEP5, REPS2, RESF1, RETREG1, REX1BD, RGL1, RGS11, RGS4, RGS6, RGS7BP, RHBDD2, RHEB, RHOBTB1, RHOBTB2, RIC1, RIMBP2, RIMKLA, RIMS1, RIMS2, RIMS3, RIPOR1, RLF, RMND5A, RNF11, RNF14, RNF175, RNF187, RNF19A, RNF34, RNF8, ROBO2, ROCK2, ROGDI, RORB, RPH3A, RPL13, RPL13A, RPL14, RPL15, RPL19, RPL21, RPL23, RPL24, RPL26, RPL27, RPL27A, RPL3, RPL31, RPL32, RPL34, RPL35, RPL35A, RPL37, RPL37A, RPL38, RPL4, RPL7, RPL8, RPLP1, RPS13, RPS14, RPS20, RPS23, RPS24, RPS27A, RPS28, RPS29, RPS4X, RPS6KA2, RPS8, RPSA, RSBN1, RSKR, RSL1D1, RSL24D1, RSPO2, RSRP1, RTF1, RTL8C, RTN1, RTN3, RTN4, RUFY2, RUFY3, RUNDC1, RUNDC3A, RUNDC3B, RUSC1, RXFP1, RYR2, RYR3, S100B, SACM1L, SAMD12, SANBR, SAP18, SATB2, SC5D, SCAI, SCAMP1, SCD5, SCG5, SCN1B, SCN2A, SCN2B, SCN3A, SCN3B, SCN4B, SCN8A, SCOC, SCRG1, SCRN1, SDC3, SDHA, SEC11C, SEC14L1, SEC14L5, SEC61G, SEC62, SELENOH, SELENOW, SEMA3E, SEMA4D, SEMA5A, SEMA6D, SEMA7A, SENP7, SERGEF, SERINC1, SERINC3, SERP2, SERPINE2, SERPINI1, SESN1, SETBP1, SETD2, SETD3, SETD5, SEZ6L2, SFPQ, SFXN3, SFXN5, SGTB, SH3BGRL, SH3BGRL3, SH3GL2, SH3GL3, SH3PXD2A, SHANK2, SHTN1, SIPA1L1, SIRPA, SKAP2, SKIC3, SKP1, SLC12A5, SLC16A7, SLC17A7, SLC1A2, SLC20A1, SLC24A2, SLC25A12, SLC25A3, SLC25A4, SLC25A44, SLC25A5, SLC2A3, SLC30A3, SLC30A9, SLC35F3, SLC39A10, SLC4A10, SLC4A3, SLC60A1, SLC6A1, SLC6A15, SLC6A17, SLC7A14, SLC7A8, SLC8A1, SLC9A6, SLC9B2, SLCO3A1, SLF1, SLIRP, SLITRK4, SLK, SLU7, SMARCA2, SMDT1, SMIM13, SMIM26, SMIM29, SMIM43, SMIM8, SMOC1, SMS, SMYD2, SNAP25, SNAP91, SNCA, SNCB, SNN, SNRNP25, SNRNP27, SNRPD2, SNTB2, SNU13, SNX10, SNX2, SNX22, SNX27, SNX3, SOCS5, SOD1, SOHLH1, SORBS1, SORL1, SOX4, SOX6, SOX8, SPAG16, SPARCL1, SPATA6, SPCS1, SPINT2, SPOCK2, SPRY4, SPRYD3, SPTAN1, SPTBN2, SPTSSB, SRA1, SRCIN1, SRP14, SRP72, SRP9, SRPK2, SRRM3, SRRM4, SSBP2, SSU72, SSX2IP, ST8SIA3, STAMBPL1, STAT4, STAU2, STK24, STK32A, STMN1, STMN2, STMN3, STMN4, STMP1, STRAP, STRBP, STX12, STX1A, STX3, STX6, STXBP1, STXBP5, STXBP5L, SUCLA2, SUGP2, SULF2, SULT4A1, SUMO1, SUMO2, SUMO3, SUPT16H, SV2A, SV2B, SVIP, SVOP, SYBU, SYN1, SYN2, SYNCRIP, SYNDIG1, SYNE1, SYNGR3, SYNJ1, SYNJ2, SYNM, SYNPO, SYNPR, SYP, SYT1, SYT13, SYT4, SYT5, SYT7, TAF9, TAFA2, TAGLN3, TAOK3, TARBP1, TBC1D30, TBC1D9, TBCB, TBR1, TCEAL1, TCEAL2, TCEAL5, TCEAL6, TCEAL8, TDP2, TECR, TENM2, TENM3, TENM4, TERF2IP, TESC, TESPA1, TFG, THOC7, THY1, TIMM17A, TLN2, TM6SF1, TMA7, TMEM130, TMEM14A, TMEM14C, TMEM178A, TMEM232, TMEM242, TMEM25, TMEM38A, TMEM59L, TMOD2, TMSB10, TMSB4X, TMX4, TNK2, TOLLIP, TOMM20, TOMM5, TOMM6, TOP1, TPD52, TPI1, TPM3, TPPP, TPT1, TRAF6, TRANK1, TRAPPC3, TRHDE, TRIM37, TRMT112, TRMT9B, TRPC3, TRPM2, TRPM3, TSC22D1, TSPAN13, TSPAN5, TSPYL1, TSPYL2, TSPYL4, TSPYL5, TSR2, TTC19, TTC39C, TTC9B, TTLL7, TUBA1B, TUBA4A, TUBB2A, TUBB3, TUBB4A, TUBB4B, TUG1, TUSC2, TXN, UBA5, UBA52, UBC, UBE2B, UBE2D1, UBE2E3, UBE2N, UBE2QL1, UBE2V2, UBE2W, UBL5, UBLCP1, UBR3, UBR4, UCHL1, UGP2, UIMC1, ULK3, UNC13A, UNC13B, UNC13C, UNC5A, UNC5C, UNC5D, UPP1, UQCR10, UQCR11, UQCRC1, UQCRH, UQCRQ, UROD, USP1, USP11, USP28, USP33, USP48, USP53, USP9X, UVRAG, VAMP1, VAMP2, VAPA, VAPB, VAV3, VCAN, VCF1, VCL, VDAC1, VDAC3, VEGFA, VEZT, VGF, VIPR1, VPS26A, VPS29, VPS35, VPS50, VPS53, VSNL1, VSTM2A, VTA1, VTI1B, VWA5B2, WARS1, WASF1, WASL, WBP2, WDPCP, WDR19, WDR47, WNK2, WSB2, WSCD1, WSCD2, YARS1, YIPF5, YPEL3, YPEL5, YWHAB, YWHAG, YWHAH, YWHAQ, YWHAZ, ZBTB18, ZBTB20, ZBTB38, ZBTB4, ZBTB41, ZBTB43, ZCCHC24, ZDHHC17, ZDHHC23, ZFAND5, ZFYVE21, ZFYVE28, ZFYVE9, ZMAT4, ZMYM3, ZMYND8, ZNF106, ZNF148, ZNF25, ZNF365, ZNF385B, ZNF385D, ZNF407, ZNF655, ZNF667, ZRANB1, ZRSR2, ZYG11B, ZYX
